Paper: PMC8263617 (part 1 of 2)
Gene lists read by software from the paper's tables and supplementary files (Rummagene). Names were converted to human gene symbols, whatever the organism studied; row order is not kept.

Column: 41598_2021_93080_MOESM1_ESM.xlsx-Supplemental_Table_S2-Sánchez_et_al
Caption: mapping rates to the reference genome of individual samples, are listed in Supplemental Table **S1**  Supplementary Information
Genes (79): ACTN2, AGRP, ALDH1A2, ANGPTL7, ANTKMT, ARFGEF3, ARHGEF16, ARRDC2, AVP, C1QL3, C1QTNF1, C1QTNF5, CACNA1E, CARTPT, CBLN2, CDH17, CDH23, CGA, CHGA, CLDN5, COL15A1, CPAMD8, CPNE9, CRTAC1, EGR1, ENTR1, EXTL1, FKBP5, FOXB1, GABRB2, GAD2, GADL1, GRIK3, HBD, HHATL, HLA-B, HLA-DQA1, HLA-DQA2, HLA-DQB1, HPCA, IFI27L2, IL20RA, ISG15, ISOC2, KCNQ4, KLK6, KMT2A, LHX6, LYNX1, MSLN, MSX1, MX1, MYL2, MYO5B, MYRIP, NEFH, NKX2-1, NKX2-8, NPY, PDK4, PKIB, POMC, PPP1R14A, PYGM, RAB3C, RIPK4, RPL12, RPS23, SCN11A, SCN7A, SV2B, SYNDIG1L, SYTL5, TMEM205, TMPRSS9, UNC13C, VAX1, VCAM1, ZIC1

Column: 41598_2021_93080_MOESM1_ESM.xlsx-Supplemental_Table_S5-Sánchez_et_al
Caption: mapping rates to the reference genome of individual samples, are listed in Supplemental Table **S1**  Supplementary Information
Genes (430): ABHD5, ACOX1, ADCYAP1, ADIPOQ, ADRA1B, AFP, AGER, AGR2, AHCY, AIRE, AK1, AKAP13, APLNR, APOC3, APOE, APP, AR, ARF6, ARID1A, ASB4, ASCL2, ASF1A, ASIP, ATF1, ATF2, ATIC, ATP7A, AVP, AVPR1B, B2M, BAMBI, BBS10, BCAR1, BCL3, BDNF, BIRC5, BMAL1, BMP2, BMP4, BMP6, BMP7, BRCA1, BRS3, BUD23, C7, C9, CA1, CACNA1B, CAMK2A, CARTPT, CBFA2T2, CCK, CCKAR, CCL7, CCNC, CD244, CD40, CD40LG, CD44, CD99, CDK9, CGA, CHGB, CHRM1, CHRM2, CHRM3, CHRM4, CIITA, CIP2A, CLCF1, CLCN3, CLOCK, CNR1, CNTF, COL1A1, CPE, CPT1C, CPXM1, CREB1, CREB3L2, CREBBP, CREBZF, CRH, CRHBP, CRIPTO, CRY2, CSF3, CTCF, CTNNB1, CTSV, CYP11A1, CYSLTR2, DAB2IP, DBH, DCN, DEPTOR, DIAPH1, DICER1, DLX1, DLX2, DNAH8, DRD1, DTNBP1, DUSP16, DYSF, EBI3, EDN1, EGFL7, EGR1, EGR4, EIF3A, EIF4B, ELK1, ELK3, ELK4, EPHB1, ESR1, ESR2, ESRRG, EZH2, F10, F2RL3, F3, FANCA, FAS, FBXO25, FBXO42, FEV, FGF19, FGF21, FGF23, FGF8, FGFR1, FHOD1, FOS, FOXF1, FOXH1, FOXI2, FOXO1, GABRA1, GALP, GAST, GATA4, GCK, GDF2, GDF5, GDF7, GDNF, GFRA2, GHRL, GHSR, GLI3, GNAT3, GNAZ, GNRH1, GNRHR, GPR132, GPR4, GPRC6A, HAND2, HBB, HBEGF, HCRT, HDAC4, HGF, HLA-DQB1, HMGB1, HOXA10, HOXB3, HTR4, HTT, IAPP, ID1, IFI16, IFIH1, IFNA10, IFNA14, IFNA16, IFNA2, IFNA21, IFNA4, IFNA5, IFNA6, IFNA7, IFNA8, IFNAR1, IFNG, IFNL1, IFNL2, IFNL4, IFNLR1, IGF1, IKBKB, IKZF1, IKZF4, IL11, IL12RB2, IL1B, IL2, IL22RA2, IL27, IL6, IL6R, IL6ST, IL7R, INHBA, INS, INTS11, IRF1, IRF2, IRF9, IRS2, ISG15, ISL1, ISX, JMJD1C, JUN, KAT2B, KCNK2, KCNMA1, KIDINS220, KIF5A, KISS1, KLB, KMT2A, LAIR1, LAMA2, LCOR, LEF1, LEP, LEPR, LHX3, LHX4, LIF, LIPE, LPA, LPL, LRAT, LRP2, MAD2L2, MAGEA11, MAOA, MAP2K6, MAPK1, MAPK3, MB, MC2R, MECP2, MED14, MKNK2, MLST8, MLYCD, MRGPRX1, MSI2, MSX1, MYD88, MYOCD, MYZAP, NCF2, NCOR1, NEK7, NEU3, NEUROD1, NEUROG3, NFKB2, NFKBIB, NFKBIE, NFYA, NKX2-3, NLGN2, NOS2, NPBWR1, NPY, NPY1R, NPY2R, NPY5R, NR0B2, NR2F1, NR3C1, NR3C2, NR4A1, NR5A1, NRAS, NTRK2, OSM, OTX1, P2RY1, P2RY4, P2RY6, PARP9, PAX3, PAX9, PCSK2, PDGFA, PDZK1, PEA15, PFN1, PIK3R1, PIK3R2, PITX1, PITX2, PITX3, PLA2G2E, PLCG1, PMCH, POLDIP3, POLG, POR, POU3F2, POU4F1, PPBP, PPP2R2C, PPP4C, PRKAA1, PRKCA, PRKCE, PRKCG, PRKDC, PRL, PROP1, PTF1A, PTGER1, PTPN11, QRFP, RAB7A, RAD21, RARB, RB1, RBCK1, RBP1, RCOR2, RELA, REST, RETN, RFXANK, RFXAP, RGS4, RHOA, RICTOR, RNASEH2B, RNF216, RNF40, RPS6KA2, RPS6KB2, RYBP, SAMHD1, SCG5, SEMA4D, SERPINA4, SERPINA6, SERPIND1, SFN, SFTPA1, SH2B1, SH2B3, SHH, SIM1, SIN3A, SIRT1, SLC12A2, SLC6A4, SMARCA2, SMC3, SMO, SMPD3, SNCA, SOCS1, SOCS3, SOD1, SORT1, SOX18, SPRY4, SPTBN2, SRF, SRFBP1, STAR, STAT1, STAT2, STAT3, STAT6, STMN1, TAL1, TAPBP, TBX19, TBX5, TBXA2R, TCF4, TCIM, TDG, TERT, TG, TGFBR1, TH, TICAM1, TLE1, TLR2, TLR9, TNF, TNFRSF9, TOP2A, TREX1, TRG, TRH, TRIM63, TRPC3, TRPC6, TRPM3, TRPM7, TRPV1, TRPV4, TSC2, TSPO, UBA7, UCN2, URI1, USP18, USP20, USP21, USP8, VCAN, VGF, WAC, XRCC5, YBX3, ZBED1, ZBTB32, ZEB2, ZFHX3, ZFP36L2, ZGPAT

Column: 41598_2021_93080_MOESM1_ESM.xlsx-Supplemental_Table_S6-Sánchez_et_al
Caption: mapping rates to the reference genome of individual samples, are listed in Supplemental Table **S1**  Supplementary Information
Genes (38): ANO3, ARHGAP36, AVP, BAIAP3, CALCB, CAPN6, CDH17, CHRNB3, COL15A1, CRABP1, CTXN3, DUSP9, GABRE, GAL, HCRT, HP, IL20RA, LXN, MDGA1, MYH7, NGFR, NKX2-1, NNAT, ORM1, OTOF, OXT, PDYN, PENK, PMCH, PRL, RGS14, RTP5, SCGN, SCN5A, SNCG, TAC1, TMEM176B, TRHDE

Column: 41598_2021_93080_MOESM1_ESM.xlsx-Supplemental_Table_S7-Unnamed_2
Caption: mapping rates to the reference genome of individual samples, are listed in Supplemental Table **S1**  Supplementary Information
Genes (16): AVP, CAPN6, CDH17, CHRNB3, COL15A1, CRABP1, DUSP9, GABRE, GAL, HP, MYH7, NGFR, ORM1, PRL, RGS14, TAC1

Column: 41598_2021_93080_MOESM1_ESM.xlsx-Supplemental_Table_S10-Unnamed_1
Caption: mapping rates to the reference genome of individual samples, are listed in Supplemental Table **S1**  Supplementary Information
Genes (493): AAMDC, ABRAXAS1, ACAA1, ACRBP, ACTB, ACTR1A, ACY1, ADH5, ADIRF, ADSS1, AHCY, AHSA1, AIFM3, AJM1, AKT1, ALKBH5, ALKBH7, AMY2A, ANXA6, ARHGAP30, ARPC1B, ATIC, ATOSA, ATRAID, AUP1, B3GNT2, BCKDHA, BCLAF3, BID, BIRC2, BLMH, BRWD1, BUD23, C10orf88, C17orf75, C1orf174, C2orf72, C4orf46, CA4, CAB39, CAB39L, CALR, CARD6, CBR4, CCDC66, CCNG2, CCNK, CCT5, CD2BP2, CD302, CD40, CD81, CDC7, CDKL4, CEP290, CFD, CFL1, CHCHD2, CHMP2A, CHMP4A, CHTF18, CIB1, CLCN7, CLIP1, CLN3, CLNS1A, CMTR2, CNIH4, CNN2, CNOT3, CNOT4, COG7, COQ6, COQ8A, COX4I1, COX7A1, COX7B, CPNE8, CSK, CSNK1G2, CTR9, CTU2, CTXN1, CUL4B, CWC22, CXXC1, CYB561A3, CYBC1, DBNL, DCTPP1, DDA1, DDAH1, DDRGK1, DDX23, DDX39A, DDX5, DDX51, DEF6, DEXI, DIS3, DNAJB2, DNAJC15, DNAL1, DNASE1, DNPH1, DORIP1, DUSP19, DYNLL1, EBAG9, EEF1D, EFCAB5, EFEMP2, EGFL7, EIF2B3, EIF3H, EIF4A3, EIF5, EIPR1, ELAVL4, ELOB, EMP3, ENTPD2, EPDR1, ERCC5, ESCO1, ETV5, EXOSC7, FAM114A1, FAM13B, FAM217B, FAM50A, FAM53C, FAM8A1, FAU, FBXO6, FCER1G, FCF1, FKBP2, FLT3LG, FN3KRP, FOLR2, FXYD1, FXYD5, G6PD, GAREM2, GBA1, GCC2, GCH1, GET4, GFUS, GIMAP8, GJB6, GLB1, GLT8D1, GMIP, GNAI2, GOSR2, GPAA1, GPS1, GRHPR, GRIK2, GTF2F1, GTF2H4, GUK1, H2AZ2, HDAC5, HDGFL3, HECTD3, HNRNPK, HNRNPLL, HNRNPM, HOMER1, HP1BP3, HSD17B10, HSPA4, IBTK, IDH3B, IFT56, IGSF21, IL21R, INTS15, ISY1-RAB43, ISYNA1, IZUMO4, JAML, KBTBD11, KCNIP4, KIF22, KIN, KLF10, KLHL7, KPNA4, L2HGDH, L3MBTL3, LAMTOR4, LAMTOR5, LAPTM4B, LASP1, LAT, LCAT, LEMD2, LEMD3, LGMN, LIN37, LRRC25, LRRTM2, LYRM9, MALT1, MAP4K3, MAPK3, MARCHF1, MARCHF2, MBD3, MDFIC, MDH1, MED11, MED29, MEPCE, METTL1, METTL13, MFNG, MICU3, MIGA1, MLLT3, MMACHC, MPV17, MRPL27, MRPS18A, MRPS7, MTG1, NARS2, NCAPD2, NCR3, NDFIP2, NDUFAF3, NDUFS7, NDUFV1, NEDD4, NEDD8, NELFB, NIT1, NOB1, NOSIP, NPAS1, NPRL3, NR2F1, NRBP1, NSUN2, NSUN6, NT5DC2, NTMT1, NUDT15, NUDT2, NUP153, NUP58, OCRL, OGA, OPLAH, OSBPL6, OSMR, OXA1L, P4HA1, PAF1, PAFAH1B3, PCDHA13, PCID2, PCMTD2, PCNX4, PDAP1, PDLIM4, PFDN2, PHGDH, PHTF1, PICK1, PIGC, PIGT, PIK3C3, PIK3R6, PITPNC1, PKD2, POLR2H, POLR2I, POLR3K, PPIB, PPIL4, PPP1R13L, PPP1R26, PPP2R1A, PPP2R3A, PPP2R5E, PQBP1, PRKD2, PROCA1, PRRC2A, PSAP, PSMC3, PSMC5, PSMD8, PSMG4, PSTPIP1, PTGDS, PTGES2, PTPN6, PTRHD1, PYCARD, PYCR3, QRSL1, RABEPK, RACK1, RALY, RASA2, RASEF, RBBP5, RBKS, RBM3, RBM4, RDH13, RELB, RELCH, RENBP, RFC1, RFK, RIOX2, RIPOR2, RNF166, RNF180, RNF181, ROMO1, RPAIN, RPL10A, RPL11, RPL17, RPL18, RPL23A, RPL27, RPL28, RPL29, RPL30, RPL32, RPL35A, RPL38, RPL8, RPLP0, RPLP1, RPS10, RPS11, RPS13, RPS15, RPS16, RPS20, RPS21, RPS26, RPS27A, RPS4X, RPS5, RPS6KA4, RPS8, RRM2B, RSBN1L, RTN4IP1, RUFY1, RUVBL2, SAXO6, SCYL2, SEC13, SEC24A, SEC63, SERF2, SGF29, SGSH, SKIC8, SKP1, SLC15A3, SLC1A5, SLC25A32, SLC25A5, SLC25A51, SLC30A9, SLC33A1, SLC35E3, SLC39A3, SLC9D1, SLX9, SMARCAD1, SMIM13, SNF8, SNRPD3, SNX16, SOBP, SPI1, SPSB3, SRFBP1, STK16, STK24, STK26, STUB1, SURF1, SUZ12, TAF6, TAX1BP1, TBC1D7, TBK1, TBL3, TCTA, TDG, TGFB1, THAP12, TIMM10, TIMM13, TMED2, TMEM101, TMEM147, TMEM185B, TMEM214, TMEM33, TMEM38A, TMEM47, TMEM82, TMUB2, TMX4, TOGARAM1, TOR3A, TPD52L2, TPP2, TRAM1L1, TRIT1, TRMT1, TSC22D2, TSG101, TSNAX, TSPAN4, TTC21B, TUBA1C, TUBB6, TUBG1, TUBGCP5, TUFM, TWF1, UAP1L1, UBA1, UBE2D1, UBE2J1, UBE2K, UBFD1, UBTD2, UCKL1, UGCG, UNC45A, UQCRC1, USP14, UTP6, VAMP4, VAPB, VAV1, VEGFB, VIM, VPS13C, VPS25, VPS28, VPS72, WDR4, WDR43, WDR44, WDR46, WDR55, WDR76, WDR91, WIPI1, WRAP73, YIPF3, YTHDF3, ZBTB17, ZC3H6, ZC3H7A, ZDHHC18, ZFPL1, ZFTRAF1, ZMYM6, ZNF197, ZNF239, ZNF25, ZNF354B, ZNF398, ZNF420, ZNF513, ZNF526, ZNF566, ZNF574, ZNF576, ZNF746, ZNF791, ZSCAN26, ZSWIM7

Column: 41598_2021_93080_MOESM1_ESM.xlsx-Supplemental_Table_S10-Unnamed_2
Caption: mapping rates to the reference genome of individual samples, are listed in Supplemental Table **S1**  Supplementary Information
Genes (146): ABHD8, ADD1, AGPAT3, ANKIB1, ARHGAP19, ARMCX2, ARMCX3, AS3MT, AZIN2, B4GALT3, B9D1, BABAM2, BAZ1A, BECN1, BNIP3L, BTG1, C19orf12, C1orf198, CARMIL2, CCDC134, CDH11, CITED1, CKS1B, CLMN, CLPTM1, CNTNAP4, CREB5, CRIP1, CYB561, DAAM2, DDX50, DENND6B, DESI1, DHX40, DPP9, DPYSL2, DRC12, DTX3, DUSP7, DYNLRB2, DYNLT2B, EEIG1, EHHADH, FAM131C, FAM149A, FBXO44, FBXW9, FMNL2, GGCX, GPR162, GPRC5B, GPRIN2, GSTM1, GTF2H2, HACD2, HAUS6, IFITM5, IGSF11, ITM2C, JPT1, KCTD4, KLHL22, LPCAT2, LPCAT4, LRATD2, LRFN4, LRRC42, LYZ, MAGEH1, MAGT1, MAK16, MAPK8IP2, MARCHF11, MAT2A, MOSPD2, NCOR2, NFIX, NPDC1, NTN3, NUDT17, OAF, OOEP, OSBPL1A, PACS2, PAK1IP1, PAQR8, PARD6A, PCDH9, PDIA5, PELI1, PHLPP1, PIK3C2B, PIP4K2A, PLA2R1, PLEKHH1, PLSCR3, PRIM1, PRPF38B, PSMD11, PSME1, PTPRK, PWWP3A, RAC3, REEP3, RGS8, RHOBTB1, RNF175, RPH3AL, RTN4R, SCG3, SDCBP2, SLC12A4, SLC2A11, SLC35F6, SLC37A1, SMARCD1, SMOC1, SMS, SNTB1, SNX29, SPA17, SPATA13, STRN, SVEP1, TAPT1, TBC1D5, TESC, THY1, TLCD3A, TMEM158, TMEM168, TMEM91, TNFRSF6B, TRIM41, TRIM7, TSC22D3, TTC9B, TTLL4, USP25, VGLL4, WASF2, WDR6, ZHX2, ZNF467, ZNF575, ZNRF1

Column: 41598_2021_93080_MOESM1_ESM.xlsx-Supplemental_Table_S10-Unnamed_3
Caption: mapping rates to the reference genome of individual samples, are listed in Supplemental Table **S1**  Supplementary Information
Genes (315): ABCD3, ABHD8, ACBD5, ACTN4, ADAT1, ADD1, ADIPOR2, AGPAT3, ANKIB1, ANKRD13A, ANLN, AP3M1, ARHGAP19, ARHGAP23, ARHGEF37, ARMC10, ARMCX3, AS3MT, ASS1, ATP13A2, AZIN2, B4GALT3, B9D1, BABAM2, BAZ1A, BBS2, BECN1, BEX5, BNIP3L, BRD2, C19orf12, C1orf198, CARMIL2, CAVIN2, CCDC134, CCDC28A, CCDC47, CCDC93, CD247, CDH11, CDK20, CDKN2D, CHFR, CHRNA4, CITED1, CKS1B, CLBA1, CLCC1, CLIC4, CLIP2, CLMN, CNOT8, CNTN2, CNTNAP4, COL16A1, CPT1C, CREB5, CRIP1, CRYL1, CTDSP1, CYB561, CYB5A, DAAM2, DENND6B, DESI1, DHX40, DOCK9, DPP9, DPYSL2, DRC12, DSCAML1, DTX3, DUSP16, DUSP26, DUSP7, DYNLRB2, DYNLT2B, ECI2, EEIG1, EHHADH, EID2, EML1, ENO2, ENPP6, ENTPD6, EVL, FAM107B, FAM131B, FAM131C, FAM13C, FAM149A, FAM171A2, FAR1, FBXO15, FBXO44, FBXW9, FEM1C, FKBP1A, FKBP9, FLOT2, FMNL2, FRMD5, FRZB, GABARAPL1, GART, GCLC, GGCX, GLUL, GNAI1, GOLGA7B, GPR162, GPRC5B, GPRIN2, GPSM1, GRB10, GRTP1, GSTM1, GTF2E1, GTF2H2, GTF3C2, HACD2, HAUS6, HDAC2, HMGXB3, HMMR, IFITM5, IFT46, IGSF11, INHA, ITM2C, ITPK1, JPT1, KCNJ2, KCTD4, KDM3A, KDM4B, KIF13B, KLHL22, LMTK3, LPCAT2, LPCAT4, LRATD2, LRFN4, LRRC42, MAGEH1, MAGT1, MAK16, MAP2K7, MAP4K4, MAPK8IP2, MARCHF11, MAT2A, MBOAT2, MEST, MFSD2A, MLLT11, MOSPD2, MOV10, MREG, MST1, MTMR10, MTMR2, MYO19, MYO9B, NAP1L5, NCOR2, NFIC, NFIX, NKD2, NLK, NLN, NPDC1, NPM3, NTN3, NUCB2, NUDT17, NXPE3, OAF, OOEP, ORAI2, OSBPL1A, P2RX7, PACS2, PAK1IP1, PAQR8, PARD6A, PCDH9, PCGF2, PCOLCE2, PCSK1N, PDE8A, PDIA5, PELI1, PHF11, PHLDB1, PHLPP1, PIK3C2B, PIP4K2A, PLA2R1, PLEKHH1, PLSCR3, PNPLA7, POLR3GL, POMC, PPM1D, PPP1R12C, PRICKLE1, PRIM1, PRPF3, PRPF38B, PSMD11, PSME1, PTDSS1, PTPN9, PTPRK, PWWP3A, QKI, RABEP1, RAC3, RASGRP3, RCC2, REEP2, REEP3, RFC2, RGS11, RGS8, RHBDL1, RHOBTB1, RIMKLA, RNF175, RNPS1, RPH3AL, RPN2, RPS6KA5, RSPH9, RTN4R, RTTN, SCG3, SDCBP2, SEC14L1, SERPINF1, SH2B2, SH3BP4, SHC2, SLC12A2, SLC22A23, SLC2A11, SLC30A6, SLC35F6, SLC37A1, SLC6A8, SLTM, SMARCD1, SMARCD3, SMOC1, SMS, SNTB1, SNX29, SPA17, SPART, SPATA13, SPNS3, SRCIN1, STN1, STRN, STX2, SVEP1, SYP, TAPT1, TBC1D12, TBC1D15, TBC1D5, TCF7L1, TCTN1, TESC, THY1, TLCD3A, TMC7, TMEM145, TMEM158, TMEM168, TMEM25, TMEM26, TMEM91, TNFRSF6B, TOB2, TP53BP2, TPP1, TRAK2, TRIM59, TRIM7, TSC22D3, TSPAN2, TSPAN7, TSSK3, TTC9, TTC9B, TTLL1, TTLL4, UGDH, UNC5B, USP2, USP25, VCAN, VGLL4, WASF2, WDR6, WDR87, WIZ, YTHDC1, ZBTB22, ZHX2, ZNF467, ZNF575, ZNRF1

Column: 41598_2021_93080_MOESM1_ESM.xlsx-Supplemental_Table_S10-Unnamed_4
Caption: mapping rates to the reference genome of individual samples, are listed in Supplemental Table **S1**  Supplementary Information
Genes (397): ABHD8, ACBD5, ACLY, ACTN4, ADAT1, ADD1, AGFG1, AGPAT3, ANKIB1, ANKRD13A, AP3M1, ARHGAP17, ARHGAP19, ARHGAP23, ARHGEF25, ARHGEF3, ARHGEF37, ARMC10, ARMCX1, ARMCX2, ARMCX3, AS3MT, ASS1, AZIN2, B3GALNT2, B4GALT3, B9D1, BABAM2, BANK1, BAZ1A, BBS2, BECN1, BEX5, BNIP3L, BRD2, BTG1, C19orf12, C1orf198, C2orf80, CALML4, CAPN1, CARMIL2, CAVIN2, CCDC134, CCDC28A, CCDC47, CCDC85C, CCDC93, CCL8, CCM2L, CD247, CD58, CDH11, CDK20, CDKN2D, CENPI, CHFR, CHIC2, CHRNA4, CISD2, CITED1, CKS1B, CLBA1, CLCC1, CLIP2, CLMN, CLPTM1, CNOT8, CNTN2, CNTNAP4, COL14A1, COL16A1, COL27A1, CPA5, CPT1C, CREB5, CRIP1, CRYL1, CSNK2A2, CTPS2, CTXN3, CYB561, CYB561D1, CYB5A, CYP2U1, DAAM2, DDX50, DENND2D, DENND6B, DESI1, DHX40, DNAH12, DOCK9, DPP9, DPYSL2, DRC12, DSCAML1, DTNB, DTX3, DUSP16, DUSP22, DUSP26, DUSP7, DYNLRB2, DYNLT2B, EBPL, ECI2, EEIG1, EHHADH, EID2, ELMOD3, EML1, ENO2, ENPP6, FAM107B, FAM131C, FAM13C, FAM149A, FAM167A, FAM171A2, FAM229B, FBXO4, FBXO44, FBXO7, FBXW9, FKBP9, FLOT2, FMNL2, FRMD5, FRZB, GABARAPL1, GCLC, GEMIN6, GGCX, GLUL, GNB3, GPAM, GPR108, GPR162, GPRC5B, GPRIN2, GPSM1, GRB10, GRK6, GRTP1, GSTM1, GTF2E1, GTF2F2, GTF2H2, GTF3C2, HACD2, HAUS6, HBEGF, HDAC2, HID1, HMGXB3, HMMR, IFITM5, IFT46, IGSF11, INHA, INTS7, IQCC, ITM2C, JPT1, KCNMB2, KCTD4, KDM3A, KDM4B, KIF13B, KIFBP, KLC2, KLHDC9, KLHL22, LANCL1, LFNG, LIMA1, LMTK3, LPCAT2, LPCAT4, LRATD2, LRFN4, LRRC42, LYZ, MAGEH1, MAGT1, MAK16, MAP2K7, MAP4K4, MAPDA, MAPK8IP2, MARCHF11, MAT2A, MBD6, MEST, MFSD2A, MLH3, MLKL, MLLT11, MOB3C, MOSPD2, MOV10, MREG, MST1, MTCP1, MTMR10, MTMR2, MYO19, MYO9B, NAE1, NAGLU, NAP1L5, NCAPG, NCOR2, NFIX, NIBAN3, NINJ1, NKD2, NLK, NLN, NPDC1, NPM3, NTN3, NUCB2, NUDT17, NXPE3, OAF, OOEP, ORAI2, OSBPL1A, P2RY2, PABPC4, PACS2, PAK1IP1, PAQR8, PARD6A, PCDH9, PCGF2, PCSK1N, PDCD7, PDE8A, PDE9A, PDIA5, PELI1, PHF11, PHLDB1, PHLPP1, PIGQ, PIK3C2B, PIP4K2A, PJVK, PLA2R1, PLEKHH1, PLSCR3, PNPLA7, POLR3GL, PPP1R12C, PRIM1, PRPF3, PRPF38B, PRSS23, PSKH1, PSMD11, PSME1, PSPH, PTDSS1, PTP4A3, PTPN9, PTPRK, PWWP3A, QKI, QPCT, RAB35, RAB3IP, RABEP1, RAC3, RAD1, RAD51C, RBFA, RCN1, REEP2, REEP3, RFC2, RGP1, RGS11, RGS8, RHBDL1, RHOBTB1, RIMKLA, RLBP1, RNF175, RPH3AL, RPN2, RPS6KA5, RTN4R, RTTN, RUSF1, RWDD2B, SCARB2, SCG3, SDCBP2, SEC14L1, SEC23B, SERPINI1, SH3BP4, SH3BP5, SH3GLB1, SHC2, SLC22A23, SLC25A41, SLC2A11, SLC30A6, SLC35F6, SLC37A1, SLC7A7, SLCO2B1, SLTM, SMARCD1, SMARCD2, SMARCD3, SMOC1, SMS, SNTB1, SNX29, SPA17, SPATA13, SPECC1L, SPNS3, SRCIN1, SRPRA, STN1, STOML1, STRN, SVEP1, SYP, TAC1, TAC3, TAOK2, TAPT1, TBC1D15, TBC1D5, TCF7L1, TESC, THY1, TLCD3A, TLK2, TMC7, TMEM145, TMEM158, TMEM168, TMEM25, TMEM26, TMEM266, TMEM91, TNFRSF6B, TOB2, TP53BP2, TPP1, TRAK2, TRAPPC9, TRIM41, TRIM7, TRMT13, TSC22D3, TSLIG3B, TSPAN2, TSPAN5, TSSK3, TTC4, TTC9, TTC9B, TTI2, TTLL1, TTLL4, TULP3, UAP1, UGDH, UNC5B, USP25, VCAN, VDAC1, VGLL4, WASF2, WDR12, WDR3, WDR6, WDR77, WDR87, WIZ, YTHDC1, ZBTB22, ZHX2, ZMPSTE24, ZNF467, ZNF575, ZNF729, ZNRF1

Column: 41598_2021_93080_MOESM1_ESM.xlsx-Supplemental_Table_S10-Unnamed_5
Caption: mapping rates to the reference genome of individual samples, are listed in Supplemental Table **S1**  Supplementary Information
Genes (333): ABHD8, ACBD5, ACLY, ADAT1, ADD1, AGFG1, AGPAT3, ANKIB1, ANKRD13A, AP3M1, ARHGAP17, ARHGAP19, ARHGAP23, ARHGEF25, ARHGEF3, ARHGEF37, ARMC10, ARMCX1, ARMCX2, ARMCX3, AS3MT, ASS1, AZIN2, B3GALNT2, B4GALT3, B9D1, BABAM2, BANK1, BAZ1A, BBS2, BECN1, BEX5, BNIP3L, BTG1, C19orf12, C1orf198, CALML4, CARMIL2, CAVIN2, CCDC134, CCDC28A, CCDC85C, CCL8, CCM2L, CD58, CDH11, CDK20, CENPI, CHFR, CHIC2, CHRNA4, CISD2, CITED1, CKS1B, CLCC1, CLMN, CLPTM1, CMSS1, CNTN2, CNTNAP4, COL14A1, COL27A1, CPA5, CREB5, CRIP1, CSNK2A2, CTPS2, CTXN3, CYB561, CYB561D1, DAAM2, DDX50, DENND2D, DENND6B, DESI1, DHX40, DNAH12, DPP9, DPYSL2, DRC12, DSCAML1, DTNB, DTX3, DUSP22, DUSP26, DUSP7, DYNLRB2, DYNLT2B, DYNLT3, EBPL, ECI2, EEIG1, EHHADH, EID2, ELMOD3, EML1, ERLIN2, FAM131C, FAM13C, FAM149A, FAM149B1, FAM229B, FBXO4, FBXO44, FBXO7, FBXW9, FKBP9, FMNL2, FRMD5, GCLC, GEMIN6, GGCX, GLUL, GNB3, GPR108, GPR162, GPRC5B, GPRIN2, GPSM1, GRB10, GRK6, GSTM1, GTF2E1, GTF2F2, GTF2H2, GTF3C2, HACD2, HAUS6, HBEGF, HMGN4, HMMR, IFITM5, IFT52, IGBP1, IGSF11, INTS7, IQCC, IRAK1BP1, ITM2C, JPT1, KCTD4, KDM3A, KDM4B, KIF13B, KIFBP, KLC2, KLHDC9, KLHL22, LANCL1, LAYN, LFNG, LPCAT2, LPCAT4, LRATD2, LRFN4, LRPPRC, LRRC42, LYZ, MAGEH1, MAGT1, MAK16, MAPDA, MAPK8IP2, MARCHF11, MAT2A, MEST, MLH3, MLLT11, MOB3C, MOSPD2, MOV10, MTCP1, MTMR10, MTMR2, NAGLU, NCAPG, NCOR2, NFIX, NIBAN3, NKD2, NLK, NLN, NPDC1, NPM3, NTN3, NUCB2, NUDT17, NXPE3, OAF, OOEP, OSBPL1A, P2RY2, PABPC4, PACS2, PAK1IP1, PAQR8, PARD6A, PCDH9, PCOLCE2, PCSK1N, PDCD7, PDE8A, PDE9A, PDIA5, PELI1, PHLDB1, PHLPP1, PIGQ, PIK3C2B, PIP4K2A, PJVK, PLA2R1, PLEKHH1, PLSCR3, POLR3GL, PPP1R12C, PRIM1, PRPF3, PRPF38B, PRSS23, PSKH1, PSMD11, PSME1, PTDSS1, PTP4A3, PTPN9, PTPRK, PWWP3A, QPCT, RAB35, RAB3IP, RAC3, RAD51C, RBFA, RCN1, REEP3, RFC2, RGS11, RGS8, RHBDL1, RHOBTB1, RIMKLA, RNF175, RPH3AL, RPN2, RTN4R, RUSF1, RWDD2B, SCG3, SDCBP2, SEC14L1, SEC23B, SH3BP4, SH3BP5, SH3GLB1, SHC2, SLC12A4, SLC25A41, SLC2A11, SLC35F6, SLC37A1, SLCO2B1, SMARCD1, SMARCD3, SMOC1, SMS, SNTB1, SNX29, SPA17, SPATA13, SPECC1L, SPNS3, SRCIN1, SRPRA, STN1, STOML1, STRN, SVEP1, SYP, TAC3, TAOK2, TAPT1, TATDN3, TBC1D5, TESC, TFPI2, THY1, TLCD3A, TLK2, TMC7, TMEM145, TMEM158, TMEM168, TMEM26, TMEM91, TNFRSF6B, TOB2, TPP1, TRAK2, TRAPPC9, TRIM41, TRIM7, TRIM8, TRMT13, TSC22D3, TSLIG3B, TSPAN2, TSSK3, TTC4, TTC9, TTC9B, TTI2, TTLL4, TXNL1, UGDH, UNC5B, USP25, VCAN, VGLL4, WASF2, WDR12, WDR3, WDR6, WDR77, WDR87, YPEL5, YTHDC1, ZBTB22, ZHX2, ZMPSTE24, ZNF467, ZNF575, ZNRF1

Column: 41598_2021_93080_MOESM1_ESM.xlsx-Supplemental_Table_S10-Unnamed_6
Caption: mapping rates to the reference genome of individual samples, are listed in Supplemental Table **S1**  Supplementary Information
Genes (226): ABHD8, ACBD5, ACTN4, AGPAT3, ANKIB1, ANKRD13A, ANLN, ARHGAP19, ARHGAP23, ARHGEF37, ARIH2, ARMCX3, BABAM2, BAZ1A, BBS4, BEX5, C19orf12, C1orf198, CAMK1, CARMIL2, CCDC134, CCDC28A, CCDC47, CCDC93, CCNY, CDH11, CDKN2D, CHFR, CITED1, CKS1B, CLBA1, CLCC1, CLIC4, CLIP2, CLMN, CNTN2, CNTNAP4, CREB5, CRIP1, CTXN3, CYB561, CYTH1, DAAM2, DEDD2, DENND5A, DESI1, DIP2B, DLK2, DOCK9, DPYSL2, DRC12, DSCAML1, DTX3, DUSP16, DUSP26, DUSP7, DYNLRB2, DYNLT2B, EEIG1, EHHADH, EID2, ELF1, ELOVL7, EML1, ENO2, ENPP6, EPS15, EVL, FAM107B, FAM131B, FAM131C, FAM13C, FAM171A2, FAR1, FBXO15, FBXO44, FEM1C, FKBP9, FLOT2, FMNL2, FRMD5, GABARAPL1, GART, GCLC, GDF11, GLUL, GPR162, GPRC5B, GPRIN2, GTF2E1, HACD2, HENMT1, HMGXB3, HPS5, IGBP1, IGSF11, ITPK1, JPT1, KCNJ2, KDM3A, KDM4B, KIF13B, LAYN, LPCAT2, LRFN4, MAGEH1, MAGT1, MAP2K7, MAP4K4, MAPK8IP2, MATK, MBOAT2, MEST, MLLT11, MOSPD2, MTMR10, MTMR2, MYO19, MYO9B, MYRF, NAP1L5, NCOR2, NEO1, NFIC, NFIX, NLK, NPDC1, NPHP3, NUCB2, ORAI2, OSBPL1A, P2RX7, PACS2, PCDH9, PCSK1N, PDE3B, PDE8A, PDIA5, PELI1, PENK, PHLDB1, PHLPP1, PIK3C2B, PIP4K2A, PLA2R1, PLCL1, PLEKHH1, PPM1D, PRICKLE1, PRIM1, PRPF3, PSMD11, PSME1, PTDSS1, PTPN9, PTPRK, PWWP3A, QKI, RABEP1, RAC3, RASGRP3, RCC2, REEP2, REEP3, RGS11, RHBDL1, RHOBTB1, RPH3AL, RPN2, RSPH9, RTN4R, SEC14L1, SEC14L5, SERGEF, SLC12A2, SLC22A23, SLC2A11, SLC6A8, SLTM, SMARCD1, SMARCD3, SMC4, SMOC1, SMS, SNAPC5, SNTB1, SNX29, SNX9, SPA17, SPART, SPATA13, SPNS3, SRCIN1, STRN, SZT2, TAPT1, TBC1D12, TBC1D15, TBC1D5, TCTN1, THY1, TMC7, TMEM158, TMEM26, TMEM91, TNFRSF6B, TP53BP2, TP53INP2, TPP1, TRAK2, TRIM59, TSPAN7, TTC9B, TTLL1, UNC5B, USP2, USP25, VCAN, VGLL4, WIZ, WNK1, ZCCHC8, ZDHHC20, ZHX2, ZNF536, ZNRF1

Column: 41598_2021_93080_MOESM1_ESM.xlsx-Supplemental_Table_S10-Unnamed_7
Caption: mapping rates to the reference genome of individual samples, are listed in Supplemental Table **S1**  Supplementary Information
Genes (181): ABCD3, ADAM17, AHCYL2, ANKRD13A, ANLN, ARIH2, ASB2, ATP13A2, B4GALT4, BBS4, BEX5, BRD2, CAMK1, CC2D1A, CCDC47, CCDC93, CCP110, CD247, CDK20, CDKN2D, CFAP36, CLIC4, CNTN2, COQ10A, CRYL1, CSDE1, CSPG5, CTNND1, CYTH1, DEDD2, DENND5A, DIP2B, DLK2, DOCK9, DOK4, DUSP16, EFCAB14, EIF2AK3, ELF1, ELOVL7, EML1, ENO2, ENPP6, EPS15, EVL, FAM107B, FAM171A2, FAR1, FBXO15, FEM1C, FKBP1A, FLOT2, GABARAPL1, GADD45G, GAP43, GART, GDAP1L1, GDF11, GNAI1, GTF2I, HPCAL1, HPS5, HSD11B1L, HSD17B12, HSP90AB1, IGBP1, INHA, ITCH, JCAD, KCNA5, KCNC4, KCNJ2, KDM3A, LAMA5, LGI3, LMAN2L, LRFN3, LSM14A, MAP2K7, MAP4K4, MATK, MBOAT2, MFAP2, MTMR10, MYRF, NAP1L5, NDST1, NEO1, NFATC3, NFIC, NLK, NPHP3, ORAI2, OTUD7B, P2RX7, P3H3, PCGF2, PDE3B, PDXDC1, PHACTR4, PICALM, PLCL1, POMGNT2, POP5, PPFIBP1, PPIL1, PPM1D, PRICKLE1, PRPF3, PSD2, PTDSS1, QKI, RABEP1, RASGRP3, RBBP7, RCC2, RDX, REEP2, RHPN1, RINL, RPN2, RSPH9, RTTN, RUNDC3A, SAP30L, SEC14L1, SEC14L5, SERGEF, SETDB1, SIRT3, SLC12A2, SLC22A23, SLC35G2, SLC6A8, SLTM, SMARCD3, SMC4, SNAPC5, SNX9, SPART, SPECC1, SRCIN1, SSBP4, ST8SIA5, SYNGR3, SYNJ2, SZT2, TAC1, TAGLN3, TANK, TBC1D12, TBC1D15, TBL2, TCF12, TCP11L2, THUMPD3, TMEM26, TP53BP2, TP53INP2, TPST1, TRAK2, TRIM59, TSPAN7, TTLL1, TTLL12, TYMS, UBE2T, UGDH, UNC5B, USP2, VCAN, VEZF1, WDR54, WIPF1, WIZ, WNK1, WRNIP1, ZCCHC24, ZCCHC8, ZDHHC20, ZNF536

Column: 41598_2021_93080_MOESM1_ESM.xlsx-Supplemental_Table_S10-Unnamed_8
Caption: mapping rates to the reference genome of individual samples, are listed in Supplemental Table **S1**  Supplementary Information
Genes (119): ABCC1, ABCG2, ABTB3, ADCY3, ADRA2A, AHI1, AK2, AMPH, ANXA5, ARMC8, ATCAY, ATP6V0A1, B4GALT6, BBS1, BUD13, CACNA1H, CALCR, CAMK2A, CAP2, CDC5L, CELSR2, CELSR3, CHAC2, CHAD, CHD5, CLDN5, CMPK1, CMTR1, CNTNAP1, CX3CL1, DECR1, DHRS12, DPP6, EXOSC5, FLRT2, FSTL5, FUT8, GLRA2, GPR176, GTPBP10, HGSNAT, HMG20A, ID3, ILDR2, JAZF1, KCNAB1, KCNB2, KCTD2, KIF5A, LDHB, LMNA, LNX1, LRP11, LTAP1, MANEAL, MAPK14, MBD2, MEGF8, METRN, MPLKIP, MSRA, NOP53, NPAS2, NPEPL1, PCSK1, PDCD6, PGBD5, PLEKHA5, PLPPR4, PPDPF, PPFIA1, PPP3CA, PRR22, PTGES3, PTPRG, PTPRJ, PYURF, R3HDM2, RAB13, RAD9B, RANBP9, RBM17, RELL2, RHOBTB2, RIN1, RTL1, RTL5, RTL9, RXRA, SCN3A, SFR1, SGSM2, SLC25A35, SLC35D2, SLC7A14, SLITRK1, SNX24, SPRED3, SSTR2, SYN2, SYNGAP1, SYT6, SYT7, TENM2, THSD7B, TIAM1, TMEM164, TMEM256, TMEM41A, TMEM63C, TP53I11, TSEN15, TSPAN18, UBE2O, VAT1L, VWA5A, WNT5A, ZNF394, ZNF768

Column: 41598_2021_93080_MOESM1_ESM.xlsx-Supplemental_Table_S10-Unnamed_9
Caption: mapping rates to the reference genome of individual samples, are listed in Supplemental Table **S1**  Supplementary Information
Genes (229): ABCB8, ABCC1, ABCG2, ABCG4, ABLIM2, ABTB3, ADAMTS2, ADCY3, ADGRL3, ADRA2A, AHI1, AK2, AMPH, ANXA5, APLF, ARHGEF17, ARHGEF39, ARMC8, ATCAY, ATL1, ATP2B1, ATP6V0A1, B4GALT6, BBS1, BPGM, BUD13, CA3, CACNA1B, CACNA1D, CACNA1H, CACNA2D2, CALCR, CAMK1D, CAMK2A, CAND2, CAP2, CARM1, CD14, CDC5L, CDH4, CDH7, CDON, CELSR2, CELSR3, CHAC2, CHAD, CHD5, CLDN5, CMC4, CMIP, CMPK1, CMTR1, CNNM1, CNTNAP1, CORO1C, CPNE5, CPZ, CX3CL1, CYRIA, DECR1, DHRS12, DPP6, E2F5, ELK1, EML6, ETS2, EXOSC5, FAM81A, FBXO41, FKBP14, FLRT2, FSD2, FSTL5, FUT8, GABRG2, GAD2, GDA, GEMIN8, GFAP, GLRA2, GPR176, GPR37L1, GTPBP10, HAT1, HGSNAT, HIBCH, HMG20A, HTR7, HTRA1, HYOU1, ID2, ID3, ILDR2, IQSEC2, JAZF1, KBTBD6, KCNAB1, KCNB2, KCNE5, KCTD2, KIAA0753, KIF5A, KLHL26, L1CAM, LDB2, LDHB, LMNA, LNX1, LRP11, LRRC4, LRRC7, LTAP1, MAGI1, MANEAL, MAPK1, MAPK14, MBD2, MEGF8, METRN, MPLKIP, MSRA, NCALD, NCS1, NETO1, NOP53, NOS1AP, NPAS2, NPEPL1, NPTX1, NRF1, OTOF, PANK1, PAQR3, PCSK1, PDCD6, PDE7B, PGBD5, PHF13, PIR, PKDCC, PLEKHA5, PLPPR4, PPDPF, PPFIA1, PPP2R3C, PPP3CA, PRKAR1A, PRKAR2B, PRR22, PTGES3, PTPRA, PTPRG, PTPRJ, PYURF, R3HDM1, R3HDM2, RAB13, RAD9B, RANBP9, RAPGEFL1, RBM17, RELL2, RHOBTB2, RIDA, RIN1, RNF144B, RTL1, RTL5, RTL9, RUNDC1, RXRA, SCN3A, SCN5A, SFR1, SGSM2, SHISA7, SLC24A3, SLC25A29, SLC25A35, SLC4A10, SLC7A14, SLC8A2, SLC9A6, SLITRK1, SMPD3, SMYD4, SNAP91, SNAPIN, SNX24, SORCS1, SPCS3, SPRED3, SRC, SREBF1, SRSF3, SRSF6, SS18L1, SSTR2, STAT5B, STX3, SYN2, SYNGAP1, SYT6, SYT7, TBC1D30, TENM2, THSD7B, TIAM1, TIMP2, TMEM164, TMEM256, TMEM41A, TMEM63B, TMEM63C, TP53I11, TRERF1, TSEN15, TSLIG2, TSPAN18, TSR3, UBE2O, USP22, VAT1L, VWA5A, WNT5A, WSCD2, ZNF394, ZNF512B, ZNF768

Column: 41598_2021_93080_MOESM1_ESM.xlsx-Supplemental_Table_S10-Unnamed_10
Caption: mapping rates to the reference genome of individual samples, are listed in Supplemental Table **S1**  Supplementary Information
Genes (51): AK5, ARMH4, B4GAT1, BEGAIN, CAMK1G, CARD14, CBLN1, CBLN4, CHP1, CHST8, COPG2, CREG2, CRHBP, ECEL1, FBXL16, GFRA2, GPR85, GPRIN1, INPPL1, KCNT1, LINGO2, LOC728392, LRFN1, LRFN2, MBOAT7, NECAP1, NGB, NPTX2, NR2F2, NRSN2, PDYN, PDZD4, PGRMC1, PHYHIP, PLD3, PNCK, PRKAR1B, PTPRR, RAB40B, RAMP3, RASAL1, RTP5, SCG2, SLC26A11, SST, STX1A, SVOP, TAFA5, TMEM35A, TSPYL2, ZCCHC12

Column: 41598_2021_93080_MOESM1_ESM.xlsx-Supplemental_Table_S10-Unnamed_11
Caption: mapping rates to the reference genome of individual samples, are listed in Supplemental Table **S1**  Supplementary Information
Genes (46): ARMH4, B4GAT1, BAIAP3, CBLN2, COPG2, CPNE7, DIRAS3, ESYT3, FBXL16, GPR68, GPRIN1, INPPL1, KCNT1, LAMP5, LINGO2, LRFN1, LRRC73, LRRN4CL, MACROH2A1, MAP2K1, MAPRE3, NGB, NRSN2, PDZD4, PFN2, PGRMC1, PHYHIP, PLD3, PNCK, PRKAR1B, PTPRN, RANGAP1, RTP5, SCG2, SEPTIN5, SEZ6L2, SLC1A6, SLC25A14, SLC26A11, SLC7A3, STK32C, STX1A, SVOP, TMEM35A, TSPYL2, ZCCHC12
